Source: Rummagene, which extracts columns of genes from supplementary tables. Genes are given as human symbols even where the study used another organism, and not in the table's order.

Genes (46): ACHE, AGRN, ANK3, ANXA1, CACNA1S, CACNB3, CASQ1, CD2AP, CD81, CDH15, CDK5, CRK, CRKL, DAG1, DCTN1, DES, DLG1, DLGAP4, DMD, DOK7, FBXO21, FBXO30, FBXO40, FNTA, GPHN, GPX1, GRN, HDAC4, KPNA1, LAMB2, LRIG1, MAP1B, MTPN, MYPN, NCAM1, NEDD4, NES, NRP1, PPP3CA, PRKACA, PRKAR1A, SGCA, SNTA1, TSPO, TUBB3, UTRN
Column: v319.xml-Table_3-Gene_name

Paper: PMC11047210
